Gene lists read by software from the paper's tables and supplementary files (Rummagene). Names were converted to human gene symbols, whatever the organism studied; row order is not kept.

Genes (34): BATF BATF3 FOS ITGAM IL7R TYROBP CD38 IRF4 GZMH TIMP1 IFIT3 GZMK AHR MT2A SELL PRF1 CX3CR1 ICOSLG CTSW CD68 JUN FOSB KLRB1 NFIL3 GZMA CCL22 LAIR1 NCR1 CD200 CD244 IL12RB2 CD19 NT5E IRF8
Column: main.nxml--Gene
Caption: to be common between the 24-h electroporation groups, again showing consistency between the studies (**Table 2**)  Comparison of electroporation groups (24-h time point) in study 1 and study 2 showing common genes identified with >log2 fold change, P<0.05AHRBATFBATF3CCL22CCL4/L1CD19CD200CD244CD38CD68CTSWCX3CR1FCGR3A/BFOSFOSBGZMAGZMHGZMKICOSLGIFIT3IL12RB2IL7RIRF4IRF8ITGAMJUNKLRB1LAIR1MT2ANCR1NFIL3NT5EPRF1SELLTIMP1TRGC2TRGV2TYROBP

Genes (9): BATF3 IFIT2 IFIT1 FOSB MX1 IFIT3 USP18 OAS1 TNFRSF11A
Column: mmc2.xlsx-Dataset_S3_Study_2_24hr-Study_2_24_hr_timepoint; mmc2.xlsx-Dataset_S3_Study_2_24hr-Unnamed_2

Genes (39): CD38 SELL KLRB1 IRF8 CD68 IL12RB2 IFIT3 JUN PLCB3 IL7R IL23R GZMH CD244 TCL1A CTSW AHR CCL22 PRF1 CX3CR1 NCR1 MT2A NFIL3 TIMP1 TYROBP ICOSLG FOSB GZMA BATF3 STAT1 CD19 IRF4 LAIR1 BATF GZMK CD200 NT5E TNFRSF11A FOS ITGAM
Column: mmc2.xlsx-Dataset_S3_Study_2_24hr-Unnamed_5; mmc2.xlsx-Dataset_S3_Study_2_24hr-Unnamed_7

Genes (31): MTHFD1L CD200 NFIL3 TIMP1 IFIT3 IL12RB2 SLC3A2 FOSB BATF3 SELL TYROBP GZMK IRF4 PRF1 RPTOR CXCL10 CX3CR1 CTSW CD68 IL2 NFKBIA JUN GZMA IL7R BATF PECAM1 SLC7A5 FASLG FOS GZMH LAIR1
Column: mmc1.docx-0-Gene_name

Genes (6): FOSB IFIT3 CD160 JUN SGO2 IL2
Column: mmc1.docx-1-Gene_name

Paper: PMC8386197
